Source: Rummagene, which extracts columns of genes from supplementary tables. Genes are given as human symbols even where the study used another organism, and not in the table's order.

Genes (284): ACER3, ACOX2, ACSL4, ADCY3, ADRB2, AGFG1, AGTPBP1, ALOX5AP, ANKRD36B, ARG1, ARID5A, ASPH, ATL3, ATP11B, ATP6V1C1, ATP9A, AZI2, B3GNT5, BCL11B, BCL2A1, BDH1, BLNK, BTN2A2, BTN3A1, BTN3A2, C19orf38, C1orf162, C9orf72, CAMP, CAVIN2, CBS, CCDC9B, CCL5, CCR3, CD163, CD177, CD2, CD27, CD38, CD40LG, CD55, CD63, CD74, CD8B, CDADC1, CDIP1, CEACAM8, CEBPB, CEBPE, CHI3L1, CLC, CLEC4D, CLRN2, CNIH4, CR1, CSGALNACT2, CX3CR1, CXCR3, CYP19A1, CYP1B1, CYSTM1, DAAM2, DCTN3, DDAH2, DOK3, DPYSL3, DSE, EEIG1, EIF4E3, ELAPOR1, EMILIN2, EMP1, ENTPD7, ETS2, EVL, EXOSC4, F13A1, FAM20A, FAM89A, FBXL16, FCER1G, FEM1C, FFAR3, FGFR1OP2, FKBP11, FKBP5, FOSL2, FPR1, GADD45A, GALC, GCN1, GGT1, GGTLC1, GIMAP4, GIMAP5, GIMAP7, GNAQ, GNG11, GP1BB, GPER1, GPR137B, GRB10, GRINA, GRPEL1, GSDMB, GSTO1, GYG1, GZF1, HGF, HIF1A, HIP1, HLA-DMA, HLA-DMB, HLA-DOA, HLA-DPA1, HLA-DPB1, HLA-DRA, HMOX1, HPGD, HSD3B7, HSH2D, HSP90B1, HVCN1, HYCC2, HYI, IDI1, IGFBP7, IGLL1, IL18R1, IL1R1, IL1R2, IL1RAP, IRAK3, IRF4, IRS2, ISG20, ISLR2, ITGA7, ITM2C, JCHAIN, KLF10, KLF7, LAX1, LDHA, LDLRAP1, LGALS1, LGALS8, LILRA5, LIN7A, LRG1, LRRFIP1, MAP1LC3BP1, MAP2K3, MAP2K6, MCEMP1, MCM7, MCTP2, MEIKIN, MERTK, MPIG6B, MS4A4A, MTHFS, MTRFR, MZB1, NDST2, NPIPB15, NPIPB9, NPM1, NRGN, NTSR1, ODC1, OLAH, OLR1, OPLAH, OR2G2, OTUD1, OTULINL, P2RY1, PDGFC, PDLIM1, PDS5A, PDSS1, PECR, PF4, PFKFB2, PFKFB3, PHF20L1, PIK3AP1, PLAAT4, PLAC8, PLEKHO1, PLIN3, POR, POU2AF1, PPARG, PPBP, PPM1M, PPM1N, PPP4R2, PRDM5, PRKAR1B, PRL, PTGER2, PVRIG, QSOX1, RAB20, RAB32, RAD23B, RALA, RASA3, RBMS1, RGCC, RGL4, RNASE1, RNF144B, ROM1, RPGRIP1, RPS6KA5, RSPH9, RUNX1, S100A12, S100B, SAMSN1, SCML4, SCN9A, SCPEP1, SEPTIN1, SERPINB1, SGK1, SGSH, SIPA1L2, SLC1A3, SLC25A23, SLC25A24, SLC25A4, SLC25A40, SLC2A14, SLC2A3, SLC2A5, SLC39A8, SMPD3, SMPDL3A, SNRPN, SPOCK2, SSPN, ST6GAL1, ST6GALNAC3, STK17B, STRBP, STX1A, SULF2, SUSD3, SYNE2, TAGAP, TDRD9, TIGD3, TIMP1, TIPARP, TLR7, TLR8, TMT1B, TNFAIP3, TNFRSF10D, TNFRSF17, TNFRSF25, TPK1, TRABD2A, TRAM2, TRANK1, TREML4, TRIM54, TRPC6, TRPS1, TSPO, TUBB1, TULP1, TXNDC5, UBASH3A, UPP1, WDR5, WTAP, ZBP1, ZDHHC20, ZNF502
Column: ppat.1005943.s006.xlsx-Table_S3_unique_DvS-Unnamed_1
Caption: genes stable across nonfatal cases and not significantly different from convalescence (Fig 1B and **S3 Table**)  Differentially expressed transcripts in Deceased vs Survivors (DvS).(XLSX)  Click here for additional data file

Genes (291): ACER3, ACOX2, ACSL4, ADCY3, ADRB2, AGFG1, AGTPBP1, ALOX5AP, ANKRD36B, ARG1, ARID5A, ASPH, ATL3, ATP11B, ATP6V1C1, ATP9A, AZI2, B3GNT5, BCL11B, BCL2A1, BDH1, BLNK, BTN2A2, BTN3A1, BTN3A2, C19orf38, C1orf162, C9orf72, CAMP, CAVIN2, CBS, CCDC9B, CCL5, CCR3, CD163, CD177, CD2, CD27, CD38, CD40LG, CD55, CD63, CD74, CD8B, CDADC1, CDIP1, CEACAM8, CEBPB, CEBPE, CHI3L1, CLC, CLEC4D, CLRN2, CNIH4, CR1, CSGALNACT2, CX3CR1, CXCR3, CYP19A1, CYP1B1, CYSTM1, DAAM2, DDAH2, DOK3, DPYSL3, DSE, EEIG1, EIF4E3, ELAPOR1, EMILIN2, EMP1, ENTPD7, ETS2, EVL, EXOSC4, F13A1, FAM20A, FAM89A, FBXL16, FCER1G, FEM1C, FFAR3, FGFR1OP2, FKBP11, FKBP5, FOSL2, FPR1, GADD45A, GALC, GCN1, GGT1, GGTLC1, GGTLC2, GIMAP4, GIMAP5, GIMAP7, GK3, GNAQ, GNG11, GP1BB, GPER1, GPR137B, GRB10, GRINA, GRPEL1, GSDMB, GSTO1, GYG1, GZF1, HGF, HIF1A, HIP1, HLA-DMA, HLA-DMB, HLA-DOA, HLA-DPA1, HLA-DPB1, HLA-DRA, HMOX1, HPGD, HSD3B7, HSH2D, HSP90B1, HVCN1, HYCC2, HYI, IDI1, IGFBP7, IGL, IGLL1, IGLL5, IL18R1, IL1R1, IL1R2, IL1RAP, IRAK3, IRF4, IRS2, ISG20, ISLR2, ITGA7, ITM2C, JCHAIN, KLF10, KLF7, LAX1, LDHA, LDLRAP1, LGALS1, LGALS8, LILRA5, LIN7A, LOC728392, LRG1, LRRFIP1, MAP1LC3B, MAP1LC3BP1, MAP2K3, MAP2K6, MCEMP1, MCM7, MCTP2, MERTK, MPIG6B, MS4A4A, MTHFS, MTRFR, MZB1, NAIP, NCOR2, NDST2, NPIPB15, NPIPB9, NPM1, NRGN, NTSR1, ODC1, OLAH, OLR1, OPLAH, OR2G2, OTUD1, OTULINL, P2RY1, PDGFC, PDLIM1, PDS5A, PDSS1, PECR, PF4, PFKFB2, PFKFB3, PHF20L1, PIK3AP1, PLAAT4, PLAC8, PLEKHO1, PLIN3, POR, POU2AF1, PPARG, PPBP, PPM1M, PPM1N, PPP4R2, PRDM5, PRKAR1B, PRL, PTGER2, PVRIG, QSOX1, RAB20, RAB32, RAD23B, RASA3, RBMS1, RGCC, RGL4, RNASE1, RNF144B, RNF208, ROM1, RPGRIP1, RPS6KA5, RSPH9, RUNX1, S100A12, S100B, SAMSN1, SCML4, SCN9A, SCPEP1, SEPTIN1, SERPINB1, SGK1, SGSH, SIPA1L2, SLC1A3, SLC25A23, SLC25A24, SLC25A4, SLC25A40, SLC2A14, SLC2A3, SLC2A5, SLC39A8, SMPD3, SMPDL3A, SNRPN, SPOCK2, SSPN, ST6GAL1, ST6GALNAC3, STK17B, STRBP, STX1A, SULF2, SUSD3, SYNE2, TAGAP, TDRD9, TIGD3, TIMP1, TIPARP, TLR7, TLR8, TMT1B, TNFAIP3, TNFRSF10D, TNFRSF17, TNFRSF25, TPK1, TRABD2A, TRAM2, TRANK1, TREML4, TRIM54, TRPC6, TRPS1, TSPO, TUBB1, TULP1, TXNDC5, UBASH3A, UPP1, WDR5, WTAP, ZBP1, ZDHHC20, ZEB2, ZNF502
Column: ppat.1005943.s006.xlsx-Table_S3_unique_DvS-Unnamed_2

Genes (629): ABCA1, ABCA13, ACBD4, ACOT12, ACOXL, ACP2, ACSM5, ACTR5, ADAM12, ADAM21, ADGRG1, ADGRG3, ADIPOR1, AHDC1, AIM2, AK1, AKT1, ALAS2, ALKBH5, ALPL, ANKFY1, ANKRD13B, ANKRD33, ANO10, ANPEP, ANXA3, APMAP, ARFGAP2, ARFRP1, ARG1, ARHGEF15, ARHGEF16, ARMH3, ASGR2, ASPH, ASPM, ASPSCR1, ATMIN, ATP2C2, ATP6V1G2, ATP8B4, AZU1, B3GNT7, B4GALT5, BAG1, BCAT1, BCL2L1, BEX1, BIK, BIRC5, BLVRB, BMX, BPI, BPIFB2, BTBD2, BUB1, C15orf62, C1QA, C1QB, C1S, C21orf58, C3, CA4, CABP5, CACNA1E, CACNG6, CAMP, CCDC78, CCL4, CCL4L2, CCL5, CCNB1, CCNB2, CCR10, CCR3, CD177, CD2, CD24, CD38, CD3D, CD40LG, CD72, CD79A, CD8A, CD8B, CDC45, CDCA2, CDCA5, CDK1, CDK5RAP2, CDT1, CDX1, CEACAM6, CEACAM7, CEACAM8, CEBPE, CECR2, CENPF, CENPM, CENPN, CENPU, CENPW, CEP104, CGREF1, CHIT1, CHMP3, CHPF, CHST6, CITED4, CKAP4, CLEC11A, CLEC20A, CLEC4D, CLIC4, CLU, CMA1, CNFN, CNOT3, CNTNAP1, COL11A2, COL17A1, COL9A3, CORT, CPNE6, CPXM1, CR1, CRISP2, CRLF1, CROT, CRYAA, CTSG, CXCL12, CXCL8, CYB561D2, CYP1B1, CYP2B6, CYP2D6, CYSTM1, DBF4B, DCAF12, DCT, DDAH2, DEFA3, DEFA4, DES, DHFR, DIAPH3, DLGAP5, DMTN, DNAH17, DNAJC3, DNAL4, DNHD1, DPM3, DRC1, DTL, DUSP8, DYSF, E2F7, EAF2, EFNA1, ELANE, ELL2, ELMOD3, EPB42, ERBB3, ERCC2, ERLEC1, ERVMER34-1, ETNK2, EVPL, FABP5, FAM131C, FAM180A, FAM181A, FAM20A, FAM219A, FBRS, FBXL17, FBXO7, FCAR, FCER1A, FCRL5, FGF1, FGF13, FGFBP2, FKBP11, FKBP9, FOLR3, FOXH1, FUT4, FXYD5, G0S2, G3BP1, GABRP, GADD45A, GADD45G, GALNT14, GAPDH, GATA1, GBA1, GDF5, GDF7, GFRA3, GGH, GINS1, GINS2, GIPR, GLRX5, GMPPB, GMPR, GNLY, GPC4, GPER1, GPR15, GPR160, GPR78, GPR84, GPR88, GPSM1, GRB10, GREP1, GRN, GYG1, GYPC, GZMK, H1-4, H1-5, H2AC11, H2AC12, H2AC13, H2AC14, H2AC15, H2AC16, H2AC17, H2AC18, H2AC19, H2AC4, H2AC7, H2BC3, H2BC9, H3C15, H3C2, H4C6, HAGH, HBG1, HBM, HBQ1, HBZ, HCRT, HDAC5, HEMGN, HGFAC, HIGD2B, HJURP, HK3, HMG20B, HMGA2, HMGB2, HMGB4, HMMR, HMX2, HOXA10, HP, HPR, HPSE, HRC, HRH3, HSP90B1, IFIT1, IFIT2, IGLL1, IGLL5, IL15RA, IL17REL, IL5RA, IL7R, INHBA, IQCJ, IQSEC2, IRAK1, IRAK3, ISG15, ITGA7, ITM2C, ITPRID1, JCHAIN, KCNC3, KCNH5, KCNK15, KCNQ3, KIF22, KIF2C, KIR2DL4, KIRREL3, KLC3, KLF1, KLF9, KLKB1, KLRB1, KLRC4, KLRG1, KNL1, KREMEN1, KRT1, KRT31, KRT7, KRT73, KRTAP10-12, KRTAP10-6, KRTAP2-1, KRTAP23-1, KRTAP5-4, KRTAP9-7, KRTAP9-9, LALBA, LAMA3, LAMB1, LCE1A, LCE1B, LCN1, LCN2, LENG8, LGALS12, LGR6, LHFPL5, LHX3, LILRA5, LILRA6, LIN9, LIPE, LMNA, LMNB1, LOC100996701, LRRC26, LRRC70, LTA, LTA4H, LTF, LYPLA2, MAP1LC3A, MAPK14, MATK, MAVS, MCAT, MCEMP1, MDGA1, MEF2D, MEX3D, MGAM, MGST1, MKRN1, MME, MMP8, MMP9, MOGS, MPO, MRC2, MS4A3, MS4A4A, MUC2, MYB, MYBL2, MYDGF, MYEOV, MYL6B, MYL9, MZB1, NAALADL2, NASP, NAT10, NAT14, NCOR2, NEGR1, NES, NFASC, NHSL2, NIP7, NKX1-2, NLRC3, NLRC4, NOC4L, NPC1L1, NPPA, NQO2, NT5C1A, NT5DC2, NUSAP1, NYX, OBSCN, OIP5, OLFM4, OLFML2B, OLIG1, OLR1, OPLAH, OR10A4, OR10H2, OR1S1, OR2W3, OR4C3, ORM1, ORM2, ORMDL3, OSBP2, OTOA, OTOR, OTP, P2RX1, P2RX2, PADI4, PAGE2, PAGE2B, PAQR6, PBK, PCDHGA7, PCGF5, PCLAF, PCOLCE2, PDIA4, PDIA5, PDS5A, PDZK1IP1, PFDN6, PGA3, PGD, PGLYRP1, PHETA2, PHGDH, PHOSPHO1, PIWIL4, PLAAT2, PLB1, PLBD1, PLIN4, PLP2, PNMA5, POLR1C, POM121L12, POMGNT1, PORCN, POU2AF1, POU2F2, PPDPF, PPP6R2, PRAM1, PRB3, PRDX4, PRDX6, PRIMA1, PRKCH, PRR5, PRRC2B, PRRT4, PRSS33, PRSS57, PRTN3, PSMF1, PTAFR, PTGDR2, PTTG1, PTX3, PYCR1, PYGL, QPCT, QSOX1, RAD51, RAD54L, RAPH1, RARA, RARG, RASAL1, RAVER1, RBMY1B, RECQL4, REEP1, RERE, RETN, RGL4, RGS12, RIPOR1, RNASE2, RNASE3, RNF180, RNH1, ROBO3, RPL3L, RPP25, RTN4RL1, RUNDC3A, S100A12, S100A6, S100A8, S100A9, S100P, SALL3, SAMD11, SCGB3A1, SDC1, SDF2L1, SEC11C, SEC14L1, SEC14L3, SELENBP1, SERPING1, SGF29, SH3BP4, SHCBP1, SHFL, SHMT1, SIGLEC5, SLC22A10, SLC22A31, SLC22A8, SLC25A19, SLC25A39, SLC25A47, SLC26A11, SLC26A8, SLC2A14, SLC2A5, SLC37A3, SLC41A3, SLC44A1, SLC4A1, SLC5A2, SLC5A6, SLC66A3, SLC6A16, SLPI, SMARCD3, SMPD3, SMR3A, SNCA, SNED1, SORBS3, SPACA6, SPAG5, SPC25, SPCS3, SPOCK2, SPON2, SPTAN1, SRARP, SREBF1, SRGAP2, SRGN, SRPK1, SRSF10, SSBP3, SSX3, STARD3, STMN1, STOM, STPG3, STRADB, STX17, SULT1B1, SURF4, SYNE1, SYNE3, SYNRG, SYT15, TACC1, TACSTD2, TARP, TBATA, TBX21, TCN1, TDRD9, TEFM, TFAP2A, TFF1, TFF3, TGM2, TIPIN, TK1, TLR5, TMEM145, TNFRSF17, TNRC18, TNS1, TP53I3, TRIM58, TRIP13, TSLIG2, TSPO, TTI1, TTLL8, TUBB2A, TUBG1, TXNDC11, TXNDC5, TYMS, UBB, UBE2C, UBE2J1, UBE2T, UBTD1, UCHL1, UCKL1, UGCG, UGT2B11, UHRF1, USP17L2, VIM, VIT, VNN1, VSIG4, VTI1A, VWA1, VWCE, WDR18, WDR93, WNT4, WSCD2, ZAN, ZBTB3, ZCCHC18, ZDHHC23, ZFP41, ZNF235, ZNF333, ZNF385C, ZNF418, ZNF578, ZNF83, ZNHIT2, ZWINT
Column: ppat.1005943.s004.xlsx-Table_S1_unique_SvC-Unnamed_1
Caption: acute illness relative to convalescence, while 726 increased in convalescence relative to acute infection (**S1 Table**)  Differentially expressed transcripts in Acute vs Convalescent Survivors (SvC).(XLSX)  Click here for additional data file

Paper: PMC5094754
